Paper: PMC6100359
Source: Rummagene, which extracts columns of genes from supplementary tables. Genes are given as human symbols even where the study used another organism, and not in the table's order.

Column: molecules-23-01454.nxml--Gene_Symbol
Caption: serine threonine kinase (CASK), discs large MAGUK scaffold protein 3 (DLG3), BRD4, and BAZ1B (**Table 2**)  List of kinases identified to be hyperphosphorylated in retinoblastomaCDK1CDK11BWNK1TNIKBAZ1BPI4K2AAAK1BRD4CASKDLG3
Genes (10): WNK1, BRD4, PI4K2A, TNIK, BAZ1B, CDK11B, DLG3, CDK1, AAK1, CASK
